Paper: PMC9175292
Source: Rummagene, which extracts columns of genes from supplementary tables. Genes are given as human symbols even where the study used another organism, and not in the table's order.

Column: skac163_suppl_supplementary_material.docx-8-Gene
Caption: piglets (NRC, 2012). Sow and piglet feed formulae and calculated analyses are presented in **Supplementary Tables S1 and S2**  Click here for additional data file
Genes (35): ALPI, ANPEP, AOC1, CCK, CCL20, CLDN1, CLDN15, CLDN4, CRHR1, CXCL2, CXCL8, FAXDC2, GBP1, GCG, GPX2, HNMT, HSD11B1, IDO1, IFNGR1, IGF1R, IL10, IL17A, IL1B, IL22, IL6, MUC13, MUC2, OCLN, PYY, REG3G, SI, SLC7A8, TFF3, TLR2, TLR4
